Paper: PMC5845133
Gene lists read by software from the paper's tables and supplementary files (Rummagene). Names were converted to human gene symbols, whatever the organism studied; row order is not kept.

Column: 13287_2018_Article_790.nxml--Antibody
Caption: donors were combined in equal proportions within cell type for immunophenotype detection. Aliquots of **1**  Flow cytometry antibodiesCD29CD44CD73CD90CD105CD34IgG
Genes (5): THY1 ITGB1 CD44 NT5E CD34
